Paper: PMC5582379
Source: Rummagene, which extracts columns of genes from supplementary tables. Genes are given as human symbols even where the study used another organism, and not in the table's order.

Column: main.nxml--Gene
Genes (6): AKT1, ASXL1, CDH1, GATA3, PIK3CA, TP53
